Gene lists read by software from the paper's tables and supplementary files (Rummagene). Names were converted to human gene symbols, whatever the organism studied; row order is not kept.

Genes (9): CD248 EGFLAM THBS4 MYBPC1 ITGAV MEGF10 CSRP3 MYOM3 NEFL
Column: JCSM-17-e70405-s003.xlsx-Table_S4-Variable

Genes (10): MYOM3 CD248 CSRP3 NEFL MEGF10 COL5A1 MYBPC1 EGFLAM THBS4 ITGAV
Column: JCSM-17-e70405-s003.xlsx-Table_S24-Protein; JCSM-17-e70405-s003.xlsx-Table_S25-Exposure; JCSM-17-e70405-s003.xlsx-Table_S26-Exposure; JCSM-17-e70405-s003.xlsx-Table_S27-Exposure; JCSM-17-e70405-s003.xlsx-Table_S28-Protien; and 2 more

Paper: PMC13683052
